Paper: PMC9513840
Source: Rummagene, which extracts columns of genes from supplementary tables. Genes are given as human symbols even where the study used another organism, and not in the table's order.

Column: zcac026_supplemental_file.docx-2-Gene
Caption: N = 27 for primary tumors and N = 26 for metastatic tumors (see **Supplementary Table S1**)  Click here for additional data file
Genes (8): POLE, FGFR1, ERBB2, LRP1B, IGF1R, FGFR3, PPP2R1A, PPP2CA

Column: zcac026_supplemental_file.docx-3-Gene
Caption: N = 27 for primary tumors and N = 26 for metastatic tumors (see **Supplementary Table S1**)  Click here for additional data file
Genes (8): ACIN1, C14orf119, DDX5, CEP95, ANAPC15, EIF4A2, AP1G2, RFC4

Column: zcac026_supplemental_file.docx-4-HRD_Gene
Caption: N = 27 for primary tumors and N = 26 for metastatic tumors (see **Supplementary Table S1**)  Click here for additional data file
Genes (17): PALB2, NBN, RAD51B, ATR, BRCA1, ATM, RAD51C, BARD1, RAD50, CDK12, CHEK2, BRCA2, CHEK1, BRIP1, MRE11, RAD51, RAD51D

Column: zcac026_supplemental_file.docx-4-HRD_Gene_1
Caption: N = 27 for primary tumors and N = 26 for metastatic tumors (see **Supplementary Table S1**)  Click here for additional data file
Genes (16): FANCM, FANCI, FANCA, FANCF, ATRX, FANCD2, WRN, ARID1A, FANCC, FANCE, FANCG, PTEN, ABRAXAS1, FANCL, FANCB, BLM
